Source: Rummagene, which extracts columns of genes from supplementary tables. Genes are given as human symbols even where the study used another organism, and not in the table's order.

Genes (119): ANO1 AFF1 MFSD11 RIMKLB GUCD1 SGK3 EDEM3 MAP1LC3B2 DNM1L ATP2B1 DTX3L BCAT1 SYBU FAM91A1 SPSB1 SLC49A3 NSMF SDC2 PCGF5 GLCCI1 NKX2-3 RAB39A FAS ABHD18 RBPMS2 SNX8 PRDM1 EPN2 IFNGR2 ANKRD17 ELK3 TOB1 IPPK TOB2 CDR2 CYTH3 CNTFR MCM2 SRPK2 NLRC5 C1GALT1 GOLGA3 BEND3 C1R PDXK EHD4 ZNF652 DDX60 AGAP1 FGFR2 PPCS TPCN1 PTPN2 PRDM16 LYN B3GNT5 LMO2 ABHD17B GSAP PCNP SPHKAP NTRK2 DENND1B PDP1 EOGT PHC3 TARDBP DERL1 SH3PXD2A ADAM23 TMEM263 SCFD1 PLCL1 LRRC8C MOCS1 CYRIA RRBP1 GMFB TAF4B DACH2 EZR BCL11B KCNMA1 KIAA1191 OLFML2A EHD3 RAB4A KIF3B ETV6 HIF1A CBX4 RCOR3 TMEM135 UBASH3A ANP32E SYT1 STAT1 FRYL BRSK2 DPP10 SNX13 PTPN13 RIF1 PLA2G15 PSMA1 SSBP3 DGKZ RAP1GAP2 KCNB2 MPP7 CCL4 RFFL IPO7 ARMC1 NUDC CNNM2 MMD PTPRE NBN
Column: DataSheet_1.doc-1-Up_DEmRNA
Caption: Click here for additional data file

Genes (189): RAB4A PPCS BEND3 DPP10 MCM2 ELK3 SPPL2A PCYOX1 AFF1 NAP1L1 KIF3B C1QTNF2 GMFB LMO2 TARDBP SSBP3 CEP192 KIF23 BCAT1 OLFML2A GOLGA3 NARS1 TPCN1 SCFD1 ANKRD17 CBX4 DAZAP1 ABHD18 TRAF3 LYN KDM4B ZNF652 RIF1 EHD3 ATAD5 ING4 RRBP1 SAMHD1 ARHGAP12 LRRC8C SYT1 SPSB1 UBAC2 CCL19 IGF2BP2 CYRIA MFSD11 PTPRE EHD4 PDXK TMEM263 TMEM150C KIAA1191 DACH2 BCL11B USP34 SH3PXD2A MMD GLCCI1 SNX8 MOCS1 UBASH3A TOB2 RAB39A KCNMA1 DENND1B GSAP TOB1 CDC45 PTPN2 DUSP16 EDEM3 PSMA1 GUSB MPP7 FGL2 DERL1 PLCL1 SLC49A3 ABRACL IPPK NTRK2 IPO7 PLA2G15 SPHKAP SDC2 PPP1R21 TESK2 FGFR2 PHF10 CKS2 FAS CMTM4 TMEM86A DGKZ PHC3 GCLC DDX60 CAMK2D PRDM1 CCP110 REXO4 TFR2 CCDC25 CCL4 NXPE3 ANP32B PCNP BLCAP DRAM1 CDR2 NAMPT TDRP EZR MTHFR NSMF FHIP1B SNX13 RPRD1A ANO1 ATP2B1 RIMKLB TAB2 LAMP5 C1R PTPN13 PRDM16 MTMR2 ADSS2 CBFB ABHD17B TMEM135 ATXN10 IFNGR2 RCOR3 PDP1 DNM1L BRCA1 SRPK2 NUDC NKX2-3 STAT1 BRSK2 CNTFR FN1 KIF13B CYTH3 TAF4B ADAM23 BCL6 GNLY NBN SGK3 SYBU ETV6 IKBKE AGAP1 FAM91A1 ALOX5AP FRYL SHISA2 MAP1LC3B2 NLRC5 PUM1 PCGF5 DTX3L RAP1GAP2 ECI2 ZHX3 RFFL GUCD1 B3GNT5 CCNJ EPN2 ARMC1 EOGT CNNM2 KCNB2 HIF1A CERS5 C1GALT1 CASP3 ITSN1 TMEM123 ANP32E RBPMS2 KAT14 BCO1 TNFRSF25
Column: Table_5.xlsx-Sheet1-down_DEmRNA
Caption: Click here for additional data file

Genes (631): HMGXB3 CECR2 CYTH3 LY96 PPCS MTMR2 LGALS2 GRIN3A RIPK2 RPS13 ECI2 ITSN1 CNOT9 ATR HPSE ACSL5 CYRIA FGGY MOSPD1 STEAP3 CCDC126 CFAP20 CREB3L2 NCAM1 ARIH2 TMED10 BCAT1 NUDC RPL15 NANOS1 SRSF5 N4BP3 DDX60 PHF10 PRELID1 PTAFR PGRMC1 POR TRIM3 MDH2 EEIG1 EPN2 S100A13 IL18R1 GTF2H1 EHD4 FOXG1 TDRP IPO7 SDE2 LMO2 RFFL ERC2 KAT14 GNLY TAPBPL ANKS1A CCL19 TMEM135 TCF7L2 RGS3 PARP9 RPL9 EHD3 RNFT1 RAB39B PLSCR1 RPSA2 PRDM1 HYPK RBBP6 ZNF830 INIP RNASE4 UBAC2 GNPTG ANKRD50 SYT1 MKNK2 B3GNT5 CMTM4 FJX1 SPNS3 PARD6G NTRK2 RPL36 MCOLN2 RBM45 TVP23A SLC25A29 SNX13 NR3C1 AFF2 SAMHD1 SNX8 GCLC TDP1 CTNND1 DLST SMIM14 SLC26A11 CHST7 RCOR3 TAF8 CERS1 CCL17 SGCD HDAC3 ING4 MMS19 TLR7 VSTM4 RBL1 ZBTB24 ADAM23 SLC25A13 PTPN13 NR2F2 EDC4 SERPINB1 BCL2L14 RBPMS2 CSF3R DRAM1 BLCAP USP19 CCR2 ARHGAP12 ANO1 OTUD6B ENDOD1 RAP1GAP2 PLA2G5 RIMKLB PECR PEPD MAP1LC3B2 TOX2 USP34 CCNJ SUPT4H1 TKT ACTA2 FAS SPTY2D1 ADSS2 ASS1 YIPF3 AKR1E2 ATXN10 RMI2 GDF3 TMEM120B TMEM237 COMMD7 PRDX3 DYNLT1 MRPS7 TRAF3 KCNB2 AKR7L RNF121 KTN1 SQSTM1 PRIMPOL MGAT5 C1R NHERF2 POLA1 RGS5 DPP10 IPO5 KIAA1191 TMEM123 BRCA1 SF3B5 MTMR14 ANP32B PDIA6 CTBP2 MSH6 PCSK2 NAMPT BCL11B VNN1 KIF3B SUPV3L1 IPO9 INTS10 DGKZ SPHKAP ISCA2 TSSC4 PAPSS1 TFR2 DISC1 ATIC ALOX5 TNFRSF11A RAB32 ELK3 TSC2 GOLGA3 FSTL3 CEP192 ME1 TEF AP1AR MRAS CHTF18 PUM1 PPIG RPS2 COPS7B CERS5 C1D GSAP MOCS1 POLG2 QRICH1 LPAR3 ATP2B1 UAP1L1 CCL1 WHAMM TMEM263 NLN ICOSLG PRDM16 ECM2 MFSD11 TP53INP1 DDAH1 NDFIP2 SEMA7A PPP1R21 CBX4 TBXAS1 FHIP1B TRIM2 SUV39H1 SOCS1 GMDS DERL1 ERAL1 UBASH3A SLC37A1 H3-3B SYTL1 ABHD18 DUSP16 CAMK2D TASL PLCL1 PLA2G6 TCIM CD28 HPGD MED17 CCDC82 RPS12 SCFD1 ANKRD13D MPP7 NASP HDGFL3 CMTM7 CD81 COLEC11 TAB2 DAP ESYT1 UBR7 GADD45A FLNB FTH1 CLCN7 USP37 SYBU LY6E FAIM2 C1QB TMEM71 PCGF5 LY75 APBB1IP ADAR OTULINL RPL24 MMAA EEF1A1 CRLF2 WDR3 NSUN2 MXI1 MRPL2 IL11RA CTLA4 BRD8 SHPRH SHISA2 PPT1 HADHA RRP12 EVA1B FN1 EIF3L EDEM3 TPST2 BCO1 BATF3 CLSTN3 ZMIZ1 CC2D1B NFYC EWSR1 ZDHHC14 GGT5 ARF6 FABP3 JUP CASP7 CBFB PIM1 NT5DC2 NRIP1 AGAP1 SPRY2 FAM91A1 ETV6 PLCB1 FGFR2 ANP32E RGS10 ALOX5AP DTYMK SRP68 ASB2 KCNA3 PNN MTHFR SPSB1 PDXK FMNL3 CLUH VANGL2 EZR NSMAF CENPS CCP110 NPM1 SLC30A1 GMFB RARA ANGPTL2 TSPAN14 AOAH SRPRB TNFRSF25 CDR2 CTSH MACROH2A2 SDC2 TFG ETV7 RPRD1A IFITM3 CNOT8 ACO1 ATL1 ACTA1 SPPL2A RNASE6 RRBP1 MOCS2 FCER1G ARPC5 TOB1 KIF13B DENND2D HMOX2 COLEC10 TARDBP HIP1R SFXN3 ITM2C RACK1 KLHL6 LAMA3 LRRC45 UBTD1 PCYOX1 LITAF BHLHA15 RPL22L1 BRSK2 SELENOW SYF2 SAMM50 STAT1 ADORA2A NCALD ITGA3 SMARCA1 RPS26 CTSK RSPO1 PSMA1 SPIDR C1GALT1 SSBP3 CNOT11 PDP1 SLU7 CEP70 SH2D1B KCNC1 SRPK2 GUSB FSHR TSC22D1 REXO4 TAPBP NOAZFP PTPRE FSTL4 NAE1 ACTR3 KDR CCDC12 FGL2 NR2C1 PHC3 FARSB NCF2 PTN KDM4B HSPG2 ATP8B2 CKS2 COXFA4L3 NKX2-3 BCL6 MMD MICU1 PXMP4 CYP11A1 DENND6B TFEC TMTC1 GUCD1 OGN H3-5 CMPK2 DPEP2 ABCC5 CP DIS3L2 GRK6 LCP1 CLTCL1 TEPSIN STON1 PRICKLE1 IFNG HAUS3 C1QTNF2 TESK2 COL14A1 ADAMTS10 IGF2BP2 CPD PCNP KIF23 SLC25A6 PRDX4 ARMC1 ECH1 TUBB1 SARAF CDC45 TMEM51 ZNF423 SUB1 LCK ZBTB1 TMEM86A LAPTM5 OSTM1 CNNM2 IKBKE RHOU DDX27 CHLSN OASL RGS18 NBN BEND3 CNTFR CD80 EOGT SNED1 PCDH18 NXPE3 CREBBP ATAD5 LYN SPATA20 CD44 ANKRD17 AFAP1L1 PIGF IL2RA DENND2A PLAAT1 RAB39A ABRACL PGRMC2 IPPK WLS SETDB2 GUK1 DAZAP1 DTX3L LPIN2 IQCB1 CHN1 NUP205 OLFML2A IFNGR2 AFF1 UBA52 PSMA5 TOP1 PAQR3 DAB2 ABHD17B SLC9A7 RMND1 DISP1 COTL1 SLC49A3 HIF1A RUNDC1 LACTB2 DNM1L TIMM10 LAMP5 RRAGB PRDM11 DCSTAMP SOX4 RAB15 COBL C7 C1S SRP72 HID1 ABCC8 KATNA1 CALCRL HEPH DNAJB1 CSF2RA PTPN2 LRRC8C GLCCI1 GALNT15 SUCO FRYL PLA2G15 PARD3 SHISA9 IFNAR1 NARS1 TIFA SGK3 NLRC5 NLE1 FAM110D IRF1 TNIK CCL21 ZNF652 TPCN1 CCL4 ACP2 TOB2 SLC25A12 ASPG MPHOSPH8 NUP93 COQ5 MCM2 NSMF PLCXD1 MADD RNF122 GCH1 CASP3 TMEM150C WDR1 SIRT5 NAP1L1 B3GNT9 RGS9 MARK3 ERCC5 DACH2 GDPD2 MRPS16 DENND1B ARHGEF3 VMP1 PDK3 TAF4B RAB4A RPL12 RRN3 ZHX3 NMT2 HNRNPA0 RIF1 SH3PXD2A HAT1 TRAPPC11 CTSD CCDC25 EXOC6 CMTM3 CMTM6
Column: Table_3.xls-Table_4-1-gene_name
Caption: Click here for additional data file

Paper: PMC9706185
